Paper: PMC4889914
Source: Rummagene, which extracts columns of genes from supplementary tables. Genes are given as human symbols even where the study used another organism, and not in the table's order.

Column: gkw042.nxml--Regulator
Caption: Several TRs have been replaced during evolution (Table **1**)  Few regulators of human cRPGs have orthologs in Saccharomyces cerevisiae. A few double knockout mutants of the orthologous mouse genes are still viableScerGCN5SUA7TAF1TAF7ATF2HDA1SNT1CHD1CTCFHAP3SET2
Genes (24): ATF2, MAFF, IRF1, SETDB1, TAF7, NFKB1, CTCF, RFX5, GTF2B, MYC, BRCA1, SIX5, CHD1, ELK1, NRF1, JUNB, KAT2A, TAF1, RCOR1, HDAC6, NELFE, ZZZ3, NFYB, ETS1

Column: gkw042.nxml--Mouse_mutant_phenotype
Genes (8): TAF1, ATF2, NFYB, SETD2, CTCF, CHD1, TAF7, KAT2A

Column: supp_gkw042_nar-02590-n-2015-File019.xlsx-singlec2n_foldp_txt-Table_S7_Enrichment_of_single_TRs_in_cRPGs_compared_to_all_NRGs_in_human_cell_types
Caption: SUPPLEMENTARY DATA
Genes (92): CBX3, MTA3, TCF3, CREB1, POU2F2, USF1, HMGN3, STAT1, SUZ12, TCF7L2, KDM5A, BCL3, JUND, KDM5B, SIX5, GTF2F1, PAX5, ATF1, TAF1, HDAC1, SAP30, CEBPD, IRF4, SP4, MXI1, YY1, SPI1, ZZZ3, CCNT2, KAT2A, WRNIP1, UBTF, ELK1, ATF2, ETS1, CHD2, NELFE, MYBL2, TBP, EZH2, RFX5, FOXM1, STAT3, TBL1XR1, HDAC8, TRIM28, RCOR1, BCLAF1, ELK4, NR2C2, NFIC, MAZ, FOS, E2F4, RBBP5, SP2, MAX, IRF1, FOXA1, BHLHE40, CHD1, SMARCB1, ELF1, MAFK, NRF1, IKZF1, MYC, STAT2, TAF7, HDAC6, EP300, THAP1, TCF12, MBD4, NFATC1, USF2, ZBTB33, FOSL2, CEBPB, ZNF143, NR3C1, E2F6, SP1, EGR1, GTF2B, PHF8, BRCA1, PML, SRF, NR2F2, ATF3, REST
